Paper: PMC12383184
Source: Rummagene, which extracts columns of genes from supplementary tables. Genes are given as human symbols even where the study used another organism, and not in the table's order.

Column: animals-15-02353.nxml-Table_3-Genes
Genes (17): ACTB, CASP3, CCND1, CTNNB1, EGFR, ERBB2, HRAS, IGF1R, ITGB1, JUN, KRAS, MET, MYC, PTEN, STAT3, TP53, VEGFA
